Paper: PMC10879604
Gene lists read by software from the paper's tables and supplementary files (Rummagene). Names were converted to human gene symbols, whatever the organism studied; row order is not kept.

Column: DataSheet_1.docx-0-Innate_cells
Genes (8): ARG1, CD163, CD68, CD80, CD86, FCGR1A, MPO, NCAM1

Column: DataSheet_1.docx-0-T_cells
Genes (13): CD3D, CD4, CD8A, CD8B, EOMES, FOXP3, GZMB, KLRG1, LAG3, RORC, SELL, TBX21, TRG

Column: DataSheet_1.docx-0-Chemokines_Cytokines
Genes (14): CCL22, CSF2, CXCL11, CXCL8, IFNG, IL10, IL12B, IL17A, IL1B, IL2, IL22, IL4, TGFB1, TNF

Column: DataSheet_1.docx-0-Inhibitors
Genes (5): CTLA4, ICOS, IDO1, PDCD1, VSIR

Column: DataSheet_1.docx-0-Receptors
Genes (14): CCR2, CCR4, CCR5, CCR6, CCR7, CD27, CX3CR1, CXCR3, CXCR5, FAS, IL2RA, IL7R, TNFRSF18, TNFRSF4

Column: DataSheet_1.docx-0-AA_pathway
Genes (6): ACTB, ALOX5, CD44, CDK4, PTGS2, SOCS3
